Paper: PMC7912798
Gene lists read by software from the paper's tables and supplementary files (Rummagene). Names were converted to human gene symbols, whatever the organism studied; row order is not kept.

Column: children-08-00094.nxml--Gene
Caption: **Table 1**  Induced pluripotent stem cells (iPSCs) established from autoinflammatory disease patients. Responsible genes in the Infevers database [25] were searched on PubmedIL-10RAIL-10RBMEFVNLRC4NLRP7NLRP3NOD2PSMB8OTULIN
Genes (9): IL10RA, IL10RB, MEFV, NLRC4, NLRP3, NLRP7, NOD2, OTULIN, PSMB8
